Gene lists read by software from the paper's tables and supplementary files (Rummagene). Names were converted to human gene symbols, whatever the organism studied; row order is not kept.

Genes (6): APOBEC3B, APOBEC3C, APOBEC3D, APOBEC3F, APOBEC3G, APOBEC3H
Column: fgene-15-1489324.nxml-TABLE_1-Protein

Paper: PMC11701051
